Paper: PMC11711632
Gene lists read by software from the paper's tables and supplementary files (Rummagene). Names were converted to human gene symbols, whatever the organism studied; row order is not kept.

Column: 12035_2024_Article_4315.nxml-Table_4-Unnamed_0
Genes (9): MMP10, MMP9, TIMP4, MMP7, TIMP1, MMP2, TIMP3, MMP8, MMP3

Column: 12035_2024_Article_4315.nxml-Table_5-Unnamed_0
Genes (8): TIMP3, MMP10, MMP7, MMP9, TIMP4, MMP3, TIMP1, MMP2
